Gene lists read by software from the paper's tables and supplementary files (Rummagene). Names were converted to human gene symbols, whatever the organism studied; row order is not kept.

Genes (21): LDLRAD2, ARID1B, FBLN7, SH2D4A, TNIP3, MAK16, GSAP, GPHN, MED13, DHX16, AGAP3, ZNF831, PPIL4, GUCY1A1, TMEM163, GALNT17, THRB, DYNLT2B, NR3C1, ADGRF3, TAS2R16
Column: v1.xml-Table_2-Gene_Symbol

Genes (30): ITGAV, UROC1, TRIO, RANBP17, AP3B1, SDK1, USH2A, MYBPH, ZNF831, THAP4, FOLH1, COL6A6, CSH1, TAS2R16, COL9A3, GNAO1, MRFAP1, ARHGAP22, ZDHHC3, MDH2, ZRANB1, FUS, FBN2, PER2, SEPTIN8, FBXL7, USE1, CYS1, RYR1, RNF220
Column: v1.xml-Table_3-Gene_Symbol

Paper: PMC6443499
